Gene lists read by software from the paper's tables and supplementary files (Rummagene). Names were converted to human gene symbols, whatever the organism studied; row order is not kept.

Genes (17): BDKRB1, BIRC3, CCL2, CDC20, CDC45, CX3CL1, F13A1, FCGR2A, ICAM1, IL1R1, LAMC3, NGFR, PKMYT1, PTGER3, SLC7A8, TNC, WNT16
Column: 40164_2025_713_MOESM3_ESM.csv--Genes

Genes (18): BDKRB1, C1QC, CCNB1, CD36, EDN1, F13A1, F3, FCGR2A, IL1R1, IL32, ITGAX, LAMA3, LAMC3, PKMYT1, RSPO4, TGFB2, TTK, XPNPEP2
Column: 40164_2025_713_MOESM3_ESM.csv--Unnamed_5

Genes (16): C1QB, C1QC, C3, CCNA2, CCNB1, CD4, CDC20, COL10A1, COMP, FCGR2A, GRIA3, IL13RA2, IL6, LAMA5, SFRP1, TGFB2
Column: 40164_2025_713_MOESM3_ESM.csv--Unnamed_6

Genes (17): ACKR4, C1QA, C1QB, C3, CDC25C, COL8A2, CXCL8, ESPL1, IL11RA, ITGA2, ITGB8, JAG1, MASP1, MX1, PKMYT1, TGFB2, WNT2
Column: 40164_2025_713_MOESM3_ESM.csv--Unnamed_7

Genes (16): APLNR, BDKRB2, BMP4, C1QA, C1QC, CCNB1, CD36, CDC25C, COL4A1, FCGR3A, IL26, IL6, IL7R, MME, PLK1, SFRP4
Column: 40164_2025_713_MOESM3_ESM.csv--Unnamed_8

Genes (15): BMP4, BUB1, C1S, COL4A5, CYBB, DKK1, DPP4, EDNRB, ESPL1, FPR3, FRAS1, IL11RA, MME, PLK1, SMO
Column: 40164_2025_713_MOESM3_ESM.csv--Unnamed_9

Genes (15): BUB1, C1QB, CCNA2, CDK1, COL15A1, COL6A6, FCGR3A, GABBR2, ITGB3, LAMA5, LAMB3, LIF, MSTN, NFATC1, SERPINB2
Column: 40164_2025_713_MOESM3_ESM.csv--Unnamed_10

Genes (11): ACVRL1, BUB1B, C1QA, CDK1, COL4A6, COL6A6, GDF15, HEY2, ITGB3, SSTR1, WNT9A
Column: 40164_2025_713_MOESM3_ESM.csv--Unnamed_11

Genes (7): ACKR3, AGTR1, CDC25C, LEF1, MX2, RSPO3, TSLP
Column: 40164_2025_713_MOESM3_ESM.csv--Unnamed_12

Genes (6): DKK2, EDNRA, GDF6, IL34, LYPD6B, PLK1
Column: 40164_2025_713_MOESM3_ESM.csv--Unnamed_13

Genes (6): ADRA2A, BUB1, CXCL8, HHIP, INHBB, RSPO1
Column: 40164_2025_713_MOESM3_ESM.csv--Unnamed_14

Genes (5): CDK1, ITGA2, ROR1, THRB, TNFRSF11B
Column: 40164_2025_713_MOESM3_ESM.csv--Unnamed_15

Paper: PMC12482677
